Source: Rummagene, which extracts columns of genes from supplementary tables. Genes are given as human symbols even where the study used another organism, and not in the table's order.

Genes (10): FGF2, VDR, TPD52, SOX9, COL1A1, SPARC, ZNF239, COL11A1, MMP1, FBXO5
Column: fgene-15-1470310.nxml-TABLE_2-Unnamed_4

Genes (6): COL1A1, COL11A1, ZNF239, FGF2, VDR, TPD52
Column: fgene-15-1470310.nxml-TABLE_4-Gene

Genes (9): FGF2, TPD52, COL1A1, SPARC, COL11A1, VDR, SOX9, MMP1, ZNF239
Column: fgene-15-1470310.nxml-TABLE_5-Gene

Paper: PMC11473367
